Source: Rummagene, which extracts columns of genes from supplementary tables. Genes are given as human symbols even where the study used another organism, and not in the table's order.

Genes (7): DSC3, DSC2, DSG1, DSG3, DSG4, DSG2, DSC1
Column: v1.xml-Table_I-Desmosomal_Gene

Paper: PMC4336551
